Paper: PMC12153152 (part 1 of 2)
Source: Rummagene, which extracts columns of genes from supplementary tables. Genes are given as human symbols even where the study used another organism, and not in the table's order.

Column: 12967_2025_Article_6698.nxml-Table_2-genes
Genes (6): ACSL1, ACSL4, GAPDH, GPD1, LPCAT1, PEMT

Column: 12967_2025_6698_MOESM2_ESM.xlsx-Table_S2-Table_S2_DEGs_of_Cancer_vs_Control
Genes (2414): AACS, AADAT, AARS2, ABAT, ABCA10, ABCA12, ABCA8, ABCA9, ABCB10, ABCC10, ABCC11, ABCC4, ABCC9, ABCG4, ABHD12B, ABHD17C, ABI3, ABLIM3, ACAA1, ACAA2, ACACA, ACADM, ACADS, ACADVL, ACAT1, ACBD4, ACBD7, ACKR4, ACKR5, ACMSD, ACOX1, ACOX2, ACRV1, ACSL1, ACSL4, ACSM3, ACTA1, ACTN2, ADAM12, ADAM28, ADAMDEC1, ADAMTS2, ADAMTS3, ADAMTSL2, ADAP2, ADCY1, ADGRA1, ADGRA3, ADGRB2, ADGRB3, ADGRE1, ADGRG2, ADGRG3, ADGRG7, ADH1A, ADH1B, ADH4, ADH6, ADHFE1, ADORA1, ADRA1A, ADRA1B, ADRA2B, ADRA2C, ADRB1, AFM, AGBL4, AGPAT1, AGPAT2, AGR2, AGXT2, AHNAK2, AIFM2, AJAP1, AKAP12, AKAP19, AKR1B10, AKR1B15, AKR1C3, AKR1C4, AKR1D1, AKR7A3, AKR7L, ALAS1, ALAS2, ALB, ALDH1A2, ALDH2, ALDH3A1, ALDH6A1, ALDH8A1, ALDOB, ALKAL1, ALKAL2, ALLC, ALOX15B, ALPI, ALPL, ALS2CL, AMBP, AMDHD1, AMHR2, AMOT, AMOTL2, AMPH, ANG, ANGPTL1, ANGPTL3, ANGPTL4, ANGPTL6, ANK3, ANKFN1, ANKLE1, ANKRD24, ANKRD29, ANKRD33, ANKRD53, ANKRD55, ANKRD61, ANKS6, ANLN, ANO8, ANXA3, ANXA8, ANXA8L1, AOAH, AOC3, AP1M2, AP1S3, APC2, APLNR, APOA1, APOA4, APOA5, APOC1, APOC3, APOF, AQP1, AQP3, AQP7, AQP8, ARC, ARFGEF3, ARG1, ARHGAP10, ARHGAP31, ARHGAP39, ARHGEF25, ARHGEF35, ARHGEF37, ARHGEF39, ARHGEF4, ARID3C, ARK2C, ARL13A, ARL14EPL, ARMH1, ARMH4, ARPC1A, ARSF, ART4, ASL, ASPA, ASPDH, ASPG, ASPH, ASPM, ASPN, ASRGL1, ASS1, ASTL, ASTN1, ATAD2, ATAD5, ATF3, ATF5, ATOH7, ATOH8, ATP13A4, ATP1A1, ATP1B1, ATP1B2, ATP6V0D2, ATP8B1, ATP8B3, AURKA, AURKB, AVL9, AVPR1A, AXL, AZGP1, B3GALT5, B3GNT3, B3GNT5, B4GALNT2, BAALC, BAG2, BAIAP2L2, BAK1, BANK1, BARD1, BARX1, BASP1, BATF3, BBOX1, BCAS1, BCAT2, BCHE, BCKDHB, BCL11A, BCL2L12, BCL9, BCO2, BDH2, BEND3, BEND5, BEX2, BEX4, BGN, BHLHE22, BHMT, BICDL1, BIK, BIRC3, BIRC5, BLM, BMP10, BMP5, BMP8B, BMPER, BMX, BNC1, BOLA2B, BOP1, BPIFA2, BPIFB2, BPIFB4, BRCA1, BRCA2, BRI3BP, BRINP1, BRIP1, BRSK2, BTBD19, BUB1, C10orf62, C11orf96, C12orf75, C16orf96, C1QB, C1QC, C1QL1, C1QTNF1, C1QTNF7, C1R, C1S, C1orf116, C1orf162, C20orf144, C21orf58, C2CD4B, C2CD4D, C2orf66, C2orf81, C3orf22, C4orf46, C5orf34, C6, C7, C8A, C8B, C8orf33, C8orf58, C9, C9orf152, C9orf40, C9orf43, CA12, CA5A, CA9, CABP4, CACNA1D, CACNA2D2, CACNB2, CACNG4, CALCB, CALML3, CALN1, CAMK2B, CAMP, CAP2, CAPN6, CAPN8, CASKIN1, CASP8AP2, CASQ2, CASR, CAT, CAVIN2, CBFA2T3, CBR4, CCBE1, CCDC107, CCDC138, CCDC142, CCDC163, CCDC170, CCDC184, CCDC187, CCDC188, CCDC196, CCDC3, CCDC34, CCDC38, CCDC78, CCDC89, CCHCR1, CCL2, CCL22, CCL28, CCN1, CCNA2, CCNB1, CCNB2, CCND1, CCNE1, CCNE2, CCNF, CCNJL, CCR1, CCT3, CD109, CD14, CD160, CD163, CD1D, CD207, CD24, CD244, CD300E, CD300LG, CD302, CD33, CD36, CD4, CD5L, CD81, CDA, CDC20, CDC25C, CDC37L1, CDC45, CDC6, CDC7, CDCA2, CDCA3, CDCA4, CDCA5, CDCA7, CDCA8, CDH11, CDH17, CDH19, CDH23, CDH3, CDH5, CDH7, CDHR2, CDK1, CDKAL1, CDKL2, CDKN2C, CDNF, CDT1, CEACAM21, CELA2B, CELSR1, CELSR2, CELSR3, CENPA, CENPE, CENPF, CENPH, CENPI, CENPK, CENPL, CENPM, CENPQ, CENPU, CENPW, CEP128, CEP295, CEP55, CEP72, CETP, CFAP20, CFAP221, CFAP251, CFAP43, CFAP46, CFAP68, CFAP74, CFD, CFHR3, CFHR4, CFP, CFTR, CH25H, CHAF1A, CHAF1B, CHD9NB, CHEK1, CHEK2, CHGB, CHIT1, CHML, CHMP4C, CHRD, CHRDL1, CHRNA3, CHRNA5, CHST4, CHST7, CHSY3, CHTF18, CILK1, CILP, CIMAP1C, CIMAP2, CIMIP5, CIP2A, CKAP2, CKAP2L, CKLF, CKM, CLDN15, CLDN18, CLDN19, CLDN20, CLDN34, CLDN4, CLEC11A, CLEC12A, CLEC1B, CLEC3B, CLEC4F, CLEC4M, CLEC9A, CLIC2, CLIC6, CLSPN, CLSTN2, CLTRN, CLU, CLUL1, CMYA5, CNDP1, CNGB1, CNIH4, CNKSR1, CNR1, CNRIP1, CNTN1, CNTN3, CNTN4, COA6, COCH, COL15A1, COL16A1, COL17A1, COL1A2, COL25A1, COL2A1, COL4A5, COL4A6, COL5A2, COL6A2, COL6A6, COL7A1, COLEC10, COLEC11, CORO2B, CORT, COX4I2, COXFA4L2, COXFA4L3, CPAMD8, CPB2, CPD, CPE, CPEB3, CPED1, CPLX2, CPNE7, CPO, CPT1A, CPXM1, CPXM2, CR2, CRB1, CREG2, CRHBP, CRIP3, CRIPTO, CRIPTO3, CRISPLD1, CRISPLD2, CROCC2, CRP, CRTAC1, CRYBG2, CSAG3, CSF1R, CSF3R, CSPG5, CSRNP1, CSRP2, CTCFL, CTF1, CTH, CTHRC1, CTNNA2, CTNNA3, CTSL, CTSV, CTXN1, CUTA, CUX2, CX3CR1, CXCL10, CXCL11, CXCL12, CXCL14, CXCL2, CXCR1, CXCR2, CXorf66, CYB5R2, CYBRD1, CYGB, CYP1A2, CYP26A1, CYP2A13, CYP2A6, CYP2A7, CYP2B6, CYP2C19, CYP2C8, CYP2C9, CYP2E1, CYP2J2, CYP2S1, CYP2U1, CYP39A1, CYP3A43, CYP4A11, CYP4A22, CYP4F2, CYP4V2, CYP51A1, CYP7A1, CYP8B1, CYS1, DAB1, DACH1, DACT3, DAND5, DAO, DARS2, DAXX, DBH, DBNDD1, DCHS1, DCN, DCTPP1, DCUN1D3, DCX, DCXR, DDIAS, DDR2, DDX19B, DDX43, DDX53, DENND2A, DEPDC1, DEPDC1B, DEPDC7, DHDH, DHODH, DHRS12, DHRS13, DIO2, DIRAS3, DISP3, DLEC1, DLEU7, DLG2, DLGAP5, DMBT1, DMC1, DMGDH, DMRT2, DNAH11, DNAJB13, DNAJC25, DNAJC6, DNASE1L3, DNMT3B, DNMT3L, DOK7, DPEP2, DPF1, DPF3, DPP10, DPT, DQX1, DRC11, DRD5, DSCC1, DSE, DSG2, DSN1, DTL, DTNA, DTYMK, DUSP1, DUSP10, DUSP12, DUSP26, DUSP4, DYDC2, DYNC1I1, DYNC1I2, DYNLT5, E2F1, E2F7, E2F8, EBF1, EBI3, ECHS1, ECM1, ECT2, EDAR, EDN2, EDNRB, EEF1A2, EEF1D, EEF1E1, EEIG1, EFCC1, EFHB, EFNA3, EFNA4, EFNB3, EFS, EGF, EGR1, EGR2, EGR3, EHD3, EHF, EIF4E3, ELAPOR1, ELFN2, ELP5, EME1, EMILIN1, EMILIN3, EML6, ENAH, ENG, ENHO, ENO3, ENPP4, ENTPD2, ENTPD6, EPB41L4B, EPCAM, EPHA2, EPHA3, EPHA5, EPHB1, EPHX2, EPHX4, EPPK1, EPRS1, EPS8L3, ERBB2, ERBB4, ERC2, ERCC6L, ERG, ERICH2, ERICH5, ERMP1, ERVFRD-1, ESCO2, ESM1, ESPL1, ESR1, ESYT3, ETFDH, ETNPPL, ETS2, ETV1, EXO1, EXPH5, EYA1, EZH2, F11, F13A1, F2RL2, F8, F9, FABP1, FABP3, FAHD2A, FAM111B, FAM131C, FAM135A, FAM149A, FAM151A, FAM161A, FAM163A, FAM163B, FAM167B, FAM169A, FAM180A, FAM222A, FAM229B, FAM241B, FAM24B, FAM3B, FAM43B, FAM78B, FAM81B, FAM90A1, FAM9B, FANCB, FANCD2, FANCE, FANCI, FAXDC2, FBLN5, FBN3, FBP1, FBXL16, FBXL18, FBXO27, FBXO45, FCGR2B, FCGR3A, FCGR3B, FCN2, FCN3, FCRL4, FCRL6, FEN1, FER1L5, FER1L6, FERMT1, FEZ1, FFAR2, FGB, FGF14, FGF22, FGF23, FGFBP2, FGFR1, FGL1, FGL2, FHDC1, FHL1, FHOD3, FIGNL1, FIGNL2, FILIP1, FILIP1L, FIRRM, FLII, FLNC, FLRT2, FLT4, FLVCR1, FMO2, FMOD, FNDC11, FNDC4, FOCAD, FOLR2, FOS, FOSB, FOXD2, FOXF1, FOXJ1, FOXO1, FPR2, FREM1, FRK, FRMD1, FRMD3, FRMD4B, FRRS1L, FSCN3, FSD1L, FST, FTCD, FUT2, FXN, FXYD1, FXYD6, FYB2, GABARAPL1, GABBR2, GABRA5, GABRD, GABRE, GABRR3, GADD45A, GADD45B, GADD45G, GAGE1, GAGE2A, GAL3ST1, GALNT14, GALNT17, GAREM1, GAS1, GAS2L3, GATA5, GBA3, GCH1, GCK, GCNT3, GDF2, GDF6, GDNF, GDPD1, GFRA2, GGH, GGNBP2, GGT5, GGT6, GHR, GHRHR, GIMAP1, GIMAP4, GIMAP7, GIMAP8, GINS1, GINS4, GIPC3, GJB3, GJC2, GJD3, GLMN, GLOD5, GLP2R, GLS2, GLT8D2, GLTPD2, GLYAT, GLYATL1, GMCL2, GMNN, GNA14, GNAO1, GNAT1, GNG11, GNPDA1, GOLGA6L9, GOLGA8J, GOLGA8T, GOLPH3L, GOT2, GP2, GPAA1, GPBAR1, GPC3, GPD1, GPD2, GPHN, GPM6A, GPR137C, GPR142, GPR153, GPR158, GPR19, GPR37, GPR37L1, GPR39, GPR55, GPR82, GPR88, GPSM1, GPSM2, GPT2, GRAP, GRB14, GREB1, GREB1L, GREM2, GREP1, GRHL2, GRHPR, GRIA3, GRM2, GRM6, GRM8, GSDMB, GSDME, GSPT2, GSTA5, GSTM2, GSTM5, GSTT2, GSTZ1, GTF2H1, GTF2H2, GTF2IRD1, GTSE1, GXYLT2, GYS2, H1-3, H1-4, H2AC13, H2AC18, H2AC8, H2AZ1, H2BC11, H2BC18, H2BC21, H2BC8, H2BC9, H3C2, H3C6, H4C14, H4C8, H4C9, HAAO, HAGHL, HAL, HAMP, HAND2, HAO1, HAO2, HAPLN3, HAS3, HASPIN, HAVCR1, HBA1, HBA2, HBB, HDAC11, HEATR1, HECW2, HELLS, HES6, HGD, HGF, HGFAC, HHAT, HHATL, HHIP, HHIPL1, HHIPL2, HIC1, HIF3A, HILPDA, HJURP, HK2, HK3, HKDC1, HLA-DMA, HLA-F, HLTF, HMGA2, HMGCL, HMGCLL1, HMMR, HMOX2, HNRNPL, HOGA1, HOXA13, HOXA3, HOXA9, HOXD10, HOXD4, HP, HPD, HPDL, HPN, HPR, HPSE2, HPX, HRG, HROB, HS3ST3A1, HS6ST3, HSD17B13, HSD17B14, HSD17B2, HSD3B2, HSP90AB1, HSPA1A, HSPB6, HTR2A, HTR2B, HTR3A, HTR4, HTRA4, HYAL1, HYDIN, ICAM5, ID1, ID2, ID4, IDNK, IDO2, IER5, IFI44L, IFT46, IGDCC3, IGF1, IGF1R, IGF2BP1, IGF2BP3, IGFALS, IGFBP1, IGFBP4, IGFBP6, IGFBPL1, IGLL1, IGLON5, IGSF3, IGSF5, IGSF9, IL10, IL13RA2, IL15, IL1B, IL1RAPL2, IL1RN, IL20RB, IL27, IL33, IL33R, IL4I1, ILDR2, ILRUN, IMPG1, INAVA, INCENP, INHA, INMT, INSYN2B, INTS7, INTS8, IQSEC3, ISLR, ITGA2, ITGA6, ITGA9, ITGAE, ITGB3BP, ITIH4, ITLN1, ITPKA, IZUMO1, JAKMIP3, JAM2, JDP2, JPH4, JPT1, JRK, JUNB, JUND, KANK3, KANSL1, KASH5, KAZN, KCNA6, KCNAB1, KCNAB3, KCNC2, KCND3, KCNE3, KCNH6, KCNH7, KCNH8, KCNJ10, KCNJ11, KCNJ12, KCNJ15, KCNJ16, KCNJ5, KCNJ8, KCNK2, KCNK9, KCNN1, KCNN2, KCNN4, KCNU1, KCP, KCTD14, KDM5B, KDM6B, KDM8, KDR, KHDC4, KIAA0319, KIAA1217, KIAA2012, KIF11, KIF14, KIF17, KIF18A, KIF18B, KIF19, KIF20A, KIF20B, KIF21B, KIF23, KIF24, KIF26A, KIF2C, KIF4A, KIF4B, KIFC1, KIFC2, KIRREL2, KISS1R, KLB, KLF5, KLF8, KLHL10, KLHL11, KLHL13, KLHL30, KLHL35, KLHL4, KLHL41, KLK10, KMO, KNL1, KNTC1, KPNA2, KRT16, KRT17, KRT19, KRT36, KRT81, KRT86, L1CAM, LAD1, LAGE3, LAMA2, LAMA3, LAMB4, LAMC1, LAMC3, LAMP3, LAPTM4B, LASP1NB, LCA5, LCAT, LCN12, LDB2, LDB3, LDHD, LDLRAD1, LECT2, LENG8, LGALS3, LGI4, LGR5, LGR6, LHFPL5, LHX2, LIFR, LILRA6, LILRB5, LIN28B, LIN9, LIPC, LIPG, LIPH, LIX1, LMNB1, LOC101059915, LOC102724428, LOC122455342, LOC122539214, LOC124904411, LOC128125822, LONRF1, LOXL2, LPA, LPAR1, LPAR5, LPCAT1, LPGAT1, LRAT, LRATD1, LRFN4, LRP11, LRP12, LRP2, LRP4, LRP8, LRRC1, LRRC14, LRRC19, LRRC4, LRRC42, LRRC4C, LRRC55, LRRC8E, LRRN1, LRRN3, LRRTM2, LSM11, LSS, LTF, LTK, LY6E, LYPD2, LYRM1, LYVE1, LYZ, LZTS1, MACIR, MACROD2, MAD2L1, MAF, MAFA, MAFF, MAGEC1, MAGEC2, MAL2, MAMSTR, MAN1C1, MAP10, MAP1LC3A, MAP1LC3C, MAP2, MAP3K9, MAP7D2, MAP7D3, MAPK10, MAPK11, MAPK12, MAPK13, MAPK4, MAPT, MARCHF3, MARCO, MAS1, MAST1, MAT1A, MATCAP2, MATN3, MATR3, MBNL3, MCC, MCM10, MCM2, MCM3, MCM4, MCM5, MCM6, MCM8, MDK, MEGF10, MEIOB, MELK, MELTF, MEP1B, MESP1, MESP2, METTL13, METTL27, MEX3A, MFAP3L, MFAP4, MFSD2A, MFSD2B, MGAT4A, MGST1, MIOX, MIS18A, MISO1, MISP, MIXL1, MKI67, MLYCD, MMP12, MMP23B, MMRN1, MMS22L, MNX1, MOGAT2, MOGAT3, MPC1, MPDZ, MPO, MPP7, MPPED1, MRAP2, MRC1, MRO, MROH1, MROH6, MROH7, MRPS17, MS4A1, MS4A4E, MS4A6A, MS4A6E, MS4A7, MSH2, MSH4, MSH5, MSL3B, MSRA, MST1, MSTO1, MT1A, MT1E, MT1F, MT1H, MT1X, MT2A, MTBP, MTFR2, MTHFD1, MTHFD1L, MTHFD2, MTMR11, MTNR1B, MTUS2, MUC13, MUC15, MUC19, MUC3A, MUC6, MVK, MXRA5, MYADM, MYB, MYBPC1, MYC, MYCBPAP, MYCN, MYCT1, MYEOV, MYH1, MYH13, MYH4, MYL3, MYMX, MYO10, MYO15A, MYO16, MYO1A, MYO3A, MYO5C, MYOG, MYOM2, MYOT, MZT1, N4BP2L1, NAP1L2, NAP1L3, NAP1L5, NAT1, NAT16, NAT2, NBPF1, NBPF14, NCAM1, NCAPD2, NCAPG, NCAPG2, NCAPH, NCKAP5, NCR3LG1, NDC1, NDC80, NDEL1, NDNF, NDRG2, NDST3, NDUFA11, NEB, NECAB2, NECAB3, NECTIN1, NEDD8, NEIL3, NEK2, NETO2, NEXN, NFAM1, NFIL3, NFILZ, NGF, NGFR, NHERF2, NHSL3, NIPAL2, NKAPL, NLGN4X, NLRP4, NMB, NME5, NMUR1, NNMT, NOCT, NOL12, NOS2, NOS3, NOTCH2NLA, NOTCH2NLB, NPAP1, NPBWR1, NPC1, NPC1L1, NPIPB13, NPIPB15, NPIPB4, NPIPB6, NPM3, NPR1, NPR3, NPTXR, NPY1R, NPY5R, NQO1, NR1D1, NR1I2, NR2C2AP, NR2E1, NR2F1, NR4A1, NR4A2, NR4A3, NRG1, NRG3, NRK, NRN1, NRSN2, NRXN2, NRXN3, NSD2, NSF, NSUN6, NT5DC4, NTAQ1, NTF3, NTN4, NTRK2, NUDCD1, NUDT10, NUDT17, NUF2, NUP160, NUP37, NWD2, NXF3, NXN, OAF, OASL, ODAD3, OIT3, OLFM1, OLFML1, OLFML3, OLR1, ONECUT3, OPN3, OR2B6, OR2C3, OR2W3, OR51E1, OR51E2, OR7D2, ORC1, ORC6, ORM1, ORM2, OSBP2, OSBPL3, OTOF, OTOG, OTOGL, OTUB2, OTUD6B, OTX1, OXER1, OXT, P2RX3, P2RY12, P2RY13, P3H2, P4HA2, P4HA3, PABPC5, PAEP, PAFAH1B3, PAGE2, PAGE5, PAK1IP1, PAMR1, PANK1, PAQR4, PAQR8, PARPBP, PAX6, PBK, PBLD, PCDH18, PCDH19, PCDH7, PCDHGA1, PCDHGA12, PCDHGA9, PCDHGB6, PCDHGB7, PCDHGC3, PCK1, PCLAF, PCNX2, PCOLCE, PCP2, PCSK1, PCSK1N, PCSK2, PCSK9, PCYT1B, PDCD1LG2, PDE1A, PDE2A, PDE4C, PDE6G, PDE7B, PDGFA, PDGFRA, PDGFRL, PDK4, PDLIM2, PDX1, PDZD4, PDZD7, PDZK1IP1, PDZRN3, PDZRN4, PEAR1, PEBP1, PEG10, PELI2, PEMT, PER1, PEX11G, PFKFB2, PFKFB4, PFN2, PGA3, PGA4, PGK1, PGM5, PGR, PHACTR3, PHF6, PHOSPHO1, PHYHD1, PI3, PIF1, PIGC, PIK3IP1, PINLYP, PINX1, PITPNM3, PKD2L2, PKHD1, PKIB, PKIG, PKMYT1, PLA2G4C, PLA2G4E, PLA2G4F, PLA2G5, PLAAT3, PLAC8, PLAG1, PLAU, PLCB1, PLCB2, PLCH1, PLCXD3, PLEKHA4, PLEKHF2, PLEKHG4B, PLEKHG7, PLEKHN1, PLEKHS1, PLG, PLGLB1, PLGLB2, PLIN1, PLIN2, PLK1, PLK3, PLK4, PLK5, PLP2, PLPP2, PLPP3, PLPP4, PLPPR4, PLS1, PLSCR4, PLXDC2, PLXNB3, PLXNC1, PM20D1, PM20D2, PNMA2, PNMA3, PNMA8B, PNP, POC1A, POLA2, POLD1, POLDIP3, POLE2, POLR3E, PON1, PON3, POU2AF3, POU3F2, PPARGC1A, PPBP, PPFIA3, PPM1E, PPOX, PPP1R14C, PPP1R3G, PPP2R2C, PPP4R3C, PRAM1, PRAMEF15, PRCP, PRDM16, PRDM8, PRELP, PRICKLE1, PRICKLE2, PRIM1, PRIM2, PRKAA2, PRKACA, PRKAR2B, PRKCB, PRKCG, PRKDC, PRMT3, PROC, PRODH2, PROM1, PROX2, PROZ, PRR11, PRR15, PRR15L, PRR19, PRR32, PRRX1, PRSS3, PRSS51, PRUNE1, PRUNE2, PRXL2B, PSMG3, PSPH, PSRC1, PTCH2, PTGES, PTGIR, PTGIS, PTGS1, PTGS2, PTH1R, PTK6, PTK7, PTMS, PTP4A1, PTPN13, PTPRB, PTPRK, PTPRS, PTPRT, PTTG1, PUF60, PXDC1, PXDN, PXDNL, PXMP4, PYCR1, PYGB, PYGO2, PYY, PZP, QDPR, QRICH2, QTGAL, RAB11FIP1, RAB17, RAB24, RAB25, RAB26, RAB27B, RAB36, RAB3B, RAB3IL1, RACGAP1, RAD21, RAD51, RAD51AP1, RAD54L, RADX, RAET1L, RAG1, RAI2, RAMP3, RANBP17, RANBP3L, RAP2A, RASAL2, RASEF, RASGEF1B, RASGRF1, RASGRP4, RASL10B, RASL11A, RASSF9, RBFOX3, RBL1, RBM12B, RBM24, RBMS3, RBP1, RBP4, RBP5, RBPMS, RCAN1, RCL1, RCN3, RD3L, RDH12, RDH16, RDH5, RECQL4, REG3A, REG3G, RERG, RET, REXO5, RFC3, RFC4, RFLNB, RFPL1, RFPL2, RFPL4B, RFX8, RGL1, RGN, RGPD1, RGPD2, RGPD3, RGS11, RGS13, RGS18, RGS7, RGS7BP, RHPN1, RIC3, RIDA, RIMBP2, RIMBP3, RIMS2, RIPOR3, RMDN2, RMI1, RMI2, RNASE4, RNASE7, RND3, RNF122, RNF125, RNF150, RNF152, RNF157, RNF17, RNF175, RNF180, RNF212, RNF224, RNF43, ROBO4, RORB, RPL22L1, RPL39L, RPP40, RPS12, RPS6KA6, RPS6KL1, RPSA2, RRAGD, RRM1, RRM2, RSPH10B, RSPH10B2, RSPH4A, RSPO3, RSPO4, RTKN2, RTL5, RUFY1, RUMY1, RUMY2, RUMY3, RUMY4, RXFP1, S100A10, S100A8, S100P, S1PR5, SAA4, SAC3D1, SACK1C, SACK1D, SACK1E, SACK1F, SACK1H, SAGE1, SAMD11, SAMD12, SAMD5, SANBR, SAPCD2, SARDH, SASS6, SATB1, SATB2, SAXO4, SAYSD1, SBSPON, SCARA5, SCD5, SCG2, SCGB3A1, SCGN, SCIMP, SCML2, SCN1A, SCN1B, SCN4A, SCN4B, SCN5A, SCNN1B, SCRIB, SCUBE1, SCX, SDC3, SDF2L1, SDK2, SDS, SEC14L3, SELE, SELP, SEMA4F, SEMA6D, SEPTIN3, SERPINA11, SERPINA4, SERPINB8, SERPINI1, SERTM2, SESTD1, SEZ6, SEZ6L, SFN, SFRP1, SFRP5, SFTPD, SGCD, SGCG, SGCZ, SGIP1, SGO1, SGO2, SGPP2, SGSM1, SH2D4B, SH2D5, SH3BP5, SH3PXD2B, SH3TC2, SHBG, SHC3, SHCBP1, SHF, SHFL, SHPK, SIGLEC1, SIGLEC11, SIGLEC14, SIGLEC16, SIGLEC7, SIGLEC9, SIK1, SIPA1L2, SIRPB1, SIX1, SIX2, SIX4, SKA3, SKAP1, SLC14A1, SLC16A3, SLC16A4, SLC16A5, SLC17A1, SLC17A3, SLC17A5, SLC17A7, SLC17A9, SLC19A3, SLC1A4, SLC1A5, SLC22A10, SLC22A15, SLC22A17, SLC22A31, SLC23A2, SLC24A4, SLC25A15, SLC25A18, SLC25A21, SLC25A25, SLC25A33, SLC25A34, SLC25A47, SLC26A3, SLC26A6, SLC26A9, SLC27A2, SLC27A6, SLC28A3, SLC29A1, SLC2A1, SLC2A9, SLC30A3, SLC34A1, SLC34A2, SLC34A3, SLC36A2, SLC37A4, SLC38A2, SLC38A4, SLC39A1, SLC39A14, SLC41A1, SLC43A2, SLC44A3, SLC45A4, SLC46A3, SLC4A1, SLC4A2, SLC4A9, SLC51B, SLC52A1, SLC5A12, SLC6A12, SLC6A13, SLC6A16, SLC6A19, SLC6A8, SLC6A9, SLC7A11, SLC7A2, SLC7A8, SLC8A3, SLC9A3, SLC9A9, SLC9D1, SLCO1B1, SLCO1B3, SLCO1C1, SLCO5A1, SLITRK6, SLPI, SMAD6, SMAD7, SMAGP, SMC2, SMC4, SMIM13, SMIM24, SMIM31, SMOX, SMPD3, SMYD2, SMYD3, SNAI1, SNCG, SNRPE, SNX22, SOBP, SOCS2, SOCS3, SORBS3, SORCS1, SORL1, SORT1, SOSTDC1, SOWAHA, SOX17, SOX9, SP5, SP6, SP8, SPAG4, SPAG5, SPART, SPATA12, SPATA18, SPATA45, SPATC1, SPATS2, SPC24, SPDEF, SPDL1, SPDYC, SPIC, SPIN4, SPINK5, SPINT2, SPNS3, SPOCK3, SPP1, SPRING1, SPRY2, SPRYD4, SPSB4, SPTA1, SPTBN2, SQLE, SRD5A2, SRPK1, SRPX, SRSF12, SRXN1, SSC4D, SSPN, SSTR1, SSTR2, SSTR5, SSX2, SSX2IP, SSX3, ST14, ST18, ST3GAL6, ST6GAL2, ST6GALNAC1, ST6GALNAC2, ST6GALNAC3, ST8SIA6, STAB1, STAB2, STAC, STC2, STEAP3, STEAP4, STIL, STK39, STMN1, STMND1, STOM, STRIP2, STX11, STXBP6, SUCO, SULF1, SULT1A1, SULT1A2, SULT1C2, SULT1C4, SULT1E1, SULT2A1, SULT2B1, SUPT20HL1, SUV39H2, SVEP1, SYCP2L, SYN1, SYN3, SYNDIG1L, SYNE1, SYNGR1, SYT1, SYT10, SYT13, SYT14, SYTL5, TAC3, TAF1A, TAL1, TARBP1, TAT, TBC1D31, TBC1D3H, TBR1, TBX18, TBX19, TBX4, TBXA2R, TBXAS1, TCEAL7, TCF19, TCF21, TCHH, TCIM, TDO2, TDRD12, TDRKH, TECTA, TEDC2, TEK, TEKT2, TENM1, TERT, TESC, TESMIN, TET1, TEX11, TEX22, TEX26, TEX29, TEX38, TFF1, TFF3, TFPI2, TFR2, TFRC, TGFB1I1, TGFB3, TGFBR3L, TH, THBD, THBS1, THBS4, THEM5, THRSP, THY1, TIAM1, TIAM2, TICRR, TIGD3, TIGD5, TIGD7, TIMD4, TIMELESS, TIMP2, TJP2, TK1, TKFC, TLCD1, TLCD3B, TLCD4, TLCD5, TLR4, TLR5, TLX1, TLX2, TM4SF19, TM4SF20, TM6SF2, TMC1, TMC5, TMC7, TMEM100, TMEM106C, TMEM125, TMEM132C, TMEM132E, TMEM145, TMEM14A, TMEM150B, TMEM169, TMEM171, TMEM178A, TMEM182, TMEM200C, TMEM217, TMEM220, TMEM232, TMEM25, TMEM252, TMEM255B, TMEM258, TMEM26, TMEM267, TMEM278, TMEM38B, TMEM40, TMEM42, TMEM45A, TMEM45B, TMEM61, TMEM65, TMEM74, TMEM81, TMEM82, TMEM86B, TMIGD3, TMPRSS4, TMSB15A, TMT1B, TNFRSF10C, TNFRSF10D, TNFRSF11A, TNFRSF18, TNFRSF19, TNFSF11, TNFSF9, TNMD, TNNC2, TNNI1, TNNT2, TNS2, TNXB, TOB1, TONSL, TOP2A, TOP6BL, TP53I3, TPH1, TPPP2, TPRG1, TPX2, TRABD2A, TRABD2B, TRAF5, TRAIP, TRAPPC3L, TRAPPC9, TREH, TREX2, TRIB1, TRIM16, TRIM17, TRIM26, TRIM36, TRIM45, TRIM54, TRIM58, TRIM59, TROAP, TRPC5, TRPV1, TRPV3, TRPV4, TRPV6, TSEN34, TSLP, TSPAN15, TSPAN5, TSPAN7, TSPAN8, TSPO, TSPO2, TSPYL5, TTC22, TTC36, TTC39A, TTC9, TTF2, TTK, TTR, TUBA3D, TUBB1, TUBB2A, TUBB6, TUBE1, TUSC3, TWF2, TXNRD1, TYRP1, UBALD1, UBE2A, UBE2C, UBE2S, UBE2T, UBQLNL, UBXN10, UBXN8, UCHL1, UCK2, UCN2, UGT1A10, UGT1A6, UGT2B10, UGT2B7, UGT8, UHMK1, UHRF1, UNC13B, UNC13C, UNC5C, UNC80, UPK3A, UQCRC2, UROC1, USH1C, USH2A, USP51, UST, UTS2B, VANGL2, VAT1L, VCAN, VGLL1, VIPR1, VIRMA, VLDLR, VMO1, VSIG1, VSIG2, VSIG4, VSTM4, VTCN1, VWA2, WASF1, WDHD1, WDR17, WDR62, WDR72, WDR76, WDR86, WFDC1, WHRN, WIPF3, WNT11, WNT2, WNT7B, XAGE1A, XAGE3, XCR1, XKRX, XPO5, XRCC2, YBX2, ZBTB41, ZC2HC1C, ZC3H13, ZCWPW1, ZDHHC15, ZDHHC19, ZFP36, ZFP41, ZFP69B, ZFP92, ZFPM2, ZFTRAF1, ZG16, ZGRF1, ZKSCAN3, ZNF100, ZNF200, ZNF300, ZNF320, ZNF334, ZNF382, ZNF404, ZNF415, ZNF423, ZNF432, ZNF462, ZNF468, ZNF474, ZNF517, ZNF556, ZNF57, ZNF623, ZNF678, ZNF696, ZNF699, ZNF707, ZNF714, ZNF724, ZNF726, ZNF727, ZNF775, ZNF853, ZNF860, ZNF92, ZSCAN31, ZSCAN4, ZSWIM5, ZWILCH, ZWINT
